Paper: PMC10320320
Gene lists read by software from the paper's tables and supplementary files (Rummagene). Names were converted to human gene symbols, whatever the organism studied; row order is not kept.

Column: mmc1.txt--Gene
Caption: Multimedia component 1
Genes (2188): A1BG, A4GALT, AAR2, AARS2, ABCA2, ABCB6, ABCB8, ABCC8, ABCD4, ABCF2, ABHD1, ABHD14B, ABHD16B, ABLIM1, ABLIM2, ACAA2, ACADS, ACAT2, ACBD3, ACBD5, ACER3, ACOT12, ACP2, ACSM2B, ACTR1A, ACY1, ADAMTS13, ADAMTS4, ADAMTS5, ADAMTS7, ADCK2, ADD1, ADD3, ADGRB3, ADGRL3, ADH6, ADNP, ADORA1, ADRM1, AFG3L2, AFM, AGAP1, AGAP9, AGBL2, AGPAT4, AIFM2, AIFM3, AIMP2, AK4, AKAP17A, AKAP8L, ALB, ALDH1A3, ALDH4A1, ALDH9A1, ALG1, ALG12, ALG13, ALG3, ALMS1, ALPK1, ALPL, ALPP, AMBN, AMY1C, ANAPC15, ANAPC4, ANGPTL4, ANGPTL5, ANK3, ANKH, ANKHD1-EIF4EBP3, ANKK1, ANKRD10, ANKRD11, ANKRD27, ANKRD28, ANKRD36B, ANKRD9, ANKS1A, ANTKMT, AOC2, AP2A1, AP2A2, AP3S1, AP4B1, APBB3, APEX2, APH1B, APLN, APLP1, APOC1, APOM, APOO, AQP11, AR, ARAF, AREG, ARFGEF1, ARFGEF2, ARHGAP21, ARHGEF35, ARHGEF37, ARHGEF7, ARID1B, ARL1, ARL6IP6, ARMC10, ARMCX1, ARPC1B, ARPIN, ARPP19, ARSG, ASAP2, ASB16, ASB6, ASPG, ASRGL1, ASTN2, ATAD2B, ATAD3A, ATF5, ATF6, ATG4B, ATL1, ATL3, ATMIN, ATOSB, ATOX1, ATP13A1, ATP2C1, ATP2C2, ATP4A, ATP5F1D, ATP5MJ, ATP6V0B, ATP6V0D1, ATP6V1C2, ATP8A2, ATP9A, ATRIP, ATXN2L, ATXN3, ATXN7L3, AVIL, AXIN2, AZGP1, B3GALNT1, B3GALNT2, B3GAT3, B9D1, BACH2, BAG2, BAHD1, BAIAP2L2, BAIAP3, BBLN, BBS10, BBS5, BBS9, BCAP29, BCKDK, BCL2A1, BCL2L1, BCL2L12, BCO2, BECN1, BEGAIN, BEND2, BGN, BHLHE41, BICRA, BIRC5, BLOC1S1, BMAL1, BMI1, BMP2, BMP7, BOP1, BPIFB3, BPTF, BRD8, BRDT, BSDC1, BSG, BSN, BSPRY, BTBD2, BTBD7, BTC, BTN1A1, BTNL9, BTRC, BUD13, BYSL, C11orf24, C12orf76, C17orf75, C1QTNF1, C1QTNF5, C1orf105, C1orf159, C1orf35, C1orf87, C22orf39, C2CD2L, C2CD5, C2orf68, C5, C6orf118, C6orf120, C6orf141, C6orf47, C9orf50, CA4, CA5B, CA9, CABP7, CACNB1, CACNG6, CACYBP, CADM4, CADPS, CALU, CAMSAP3, CAPN7, CAPRIN2, CAPS2, CARD18, CARMIL2, CASC3, CASP9, CBFA2T2, CBX5, CCAR1, CCDC106, CCDC112, CCDC124, CCDC125, CCDC14, CCDC142, CCDC146, CCDC17, CCDC178, CCDC180, CCDC25, CCDC34, CCDC38, CCDC51, CCDC6, CCDC80, CCDC82, CCDC85A, CCDC85B, CCDC86, CCDC9, CCDC90B, CCDC93, CCIN, CCKAR, CCL11, CCL8, CCNI, CCNO, CCNT2, CCP110, CCR6, CD109, CD1D, CD276, CD79A, CD80, CDC23, CDH2, CDH23, CDH3, CDHR5, CDK16, CDK19, CDK2AP1, CDK5RAP3, CDKN2A, CDKN2B, CEACAM20, CECR2, CELF1, CELSR1, CEMP1, CENPP, CEP126, CEP131, CEP135, CEP15, CEP192, CEP290, CEP295, CEP57, CEP89, CEP95, CERS4, CETN2, CFAP20, CFAP70, CFAP97, CFDP1, CFL1, CHADL, CHAMP1, CHCHD5, CHD1L, CHD2, CHGB, CHI3L1, CHN1, CHORDC1, CHRAC1, CHRNA1, CHRNA10, CHRNA4, CHST10, CHST11, CIB4, CIMAP3, CIMIP1, CIPC, CKAP5, CKMT2, CLASP1, CLASP2, CLCC1, CLDN1, CLDN10, CLDN19, CLDN3, CLDN7, CLDND1, CLEC4E, CLIC6, CLINT1, CLIP3, CLK1, CLK3, CLK4, CLMN, CLN6, CLNS1A, CLPTM1, CLTC, CLTRN, CLUH, CMSS1, CNBP, CNDP1, CNEP1R1, CNIH4, CNKSR3, CNNM4, CNOT1, CNOT12, CNTN5, COA5, COA7, COBLL1, COL20A1, COL23A1, COL24A1, COL5A1, COL7A1, COL8A1, COPE, COQ8B, CORO1B, CORO7, COX19, COX7C, CPA2, CPAP, CPB1, CPNE6, CPO, CPVL, CPXM2, CRAMP1, CREB1, CREB3, CREB3L3, CRHBP, CRIPT, CRISPLD1, CRTAP, CRYBB3, CRYGB, CRYGS, CSAD, CSAG1, CSPG5, CST1, CST2, CST3, CST5, CST6, CST8, CT45A5, CTAGE4, CTBP2, CTBS, CTDSP2, CTR9, CTSD, CTSV, CTU1, CUEDC1, CUZD1, CXCL10, CXCL12, CXCL17, CXCL9, CXXC4, CYB561D2, CYP2A6, CYP2C18, CYP39A1, CYP4X1, CYP4Z1, CYP7B1, CYREN, CYSLTR1, DACH1, DAG1, DARS1, DBNDD1, DCAF15, DCDC2, DCLK1, DCP2, DCST2, DCUN1D4, DCXR, DDAH2, DDHD2, DDI2, DDR2, DDX10, DDX17, DDX19A, DDX28, DDX5, DEAF1, DEGS1, DENND5A, DESI1, DGCR6, DGKD, DGKH, DHCR24, DHCR7, DHODH, DHRS13, DHRS7B, DHX9, DIAPH2, DIDO1, DIMT1, DLG1, DLG5, DLL4, DMTF1, DNAAF11, DNAAF4, DNAAF6, DNAH3, DNAH8, DNAJA3, DNAJA4, DNAJB1, DNAJB6, DNAJC14, DNAJC17, DNAJC27, DNAJC4, DNAJC5B, DNAJC9, DNASE1L3, DNASE2B, DNM3, DNMT3L, DNPH1, DOC2B, DOCK11, DOCK4, DOHH, DOK7, DONSON, DPEP3, DPF3, DPH6, DPH7, DPM3, DPP6, DPP8, DPYSL3, DRD2, DSP, DST, DSTN, DUSP15, DUSP16, DUSP23, DUSP4, DUX3, DYNC1H1, DYNC1I2, DYNC1LI2, DYNC2H1, DYNC2I1, DYNLL1, DYNLT1, EBP, ECRG4, EDDM3B, EDIL3, EDRF1, EFCAB7, EFNA2, EFS, EFTUD2, EGFL8, EHD4, EIF4A2, EIF4E2, EIF4EBP2, EIF4G2, ELMOD1, ELOVL1, ELOVL6, ELP2, ELSPBP1, EMC10, EMC8, EMILIN1, EML3, ENAH, ENGASE, ENPP4, ENTPD3, ENTPD6, ENTREP3, EPB41L2, EPB41L3, EPDR1, EPG5, EPHA4, EPHX4, EPO, ERAL1, ERBIN, ERGIC3, ERICH3, ERVFRD-1, ESAM, ESPL1, ESR1, ESRRA, ETV3L, EVL, EXD1, EXOC2, EXOC4, EXOC5, EXOC7, EXOSC4, EXTL2, FADS1, FADS2, FADS3, FAHD2A, FAIM, FAM107A, FAM111A, FAM133B, FAM13A, FAM13B, FAM151A, FAM156A, FAM161B, FAM171B, FAM174B, FAM174C, FAM181B, FAM186B, FAM204A, FAM234A, FAM24B, FAM3A, FAM76B, FAM78A, FAM86B2, FAN1, FANCA, FANCD2, FANCG, FANCL, FANCM, FARSA, FASLG, FASTK, FBLL1, FBN2, FBXL3, FBXL7, FBXL8, FBXO11, FBXO42, FBXO6, FBXO8, FDFT1, FEZ1, FGD1, FGFRL1, FH, FHAD1, FHIP1B, FHL3, FHOD3, FIGNL1, FIS1, FIZ1, FKBP1B, FKBP5, FKRP, FLCN, FLYWCH2, FNDC1, FNIP1, FOLR1, FOXF2, FOXRED1, FOXRED2, FPGS, FRMD5, FRRS1, FRY, FSHR, FSTL3, FTH1, FUCA2, FUOM, FUT6, FUZ, FXYD2, FXYD3, FYB2, FYN, FYRD1, FZD10, FZD9, GABRE, GALK1, GALNT1, GALNT10, GAN, GAREM2, GAS1, GAS2L3, GATD3, GATM, GBA3, GBP6, GCAT, GCC2, GCDH, GCFC2, GCNA, GDE1, GDF1, GDF11, GEMIN4, GEMIN7, GET1, GET3, GET4, GFRA1, GFUS, GGT5, GGT6, GGTLC2, GHDC, GIMAP2, GINM1, GINS4, GJA1, GJB1, GK5, GKAP1, GLI2, GLIPR1L1, GLIS1, GLIS3, GLYCTK, GLYR1, GMIP, GMPR, GNB2, GNPAT, GNRH1, GNS, GOLGA6L9, GOLGB1, GOLT1A, GOPC, GOSR1, GPAA1, GPAM, GPATCH2L, GPATCH4, GPN2, GPR12, GPR158, GPR162, GPR34, GPR4, GPR84, GPR87, GPRASP1, GPRASP3, GPRC5C, GPT, GPX4, GPX8, GRB14, GRIP2, GRK5, GRPEL1, GRWD1, GSR, GSTK1, GSTZ1, GTF2A1, GTF2B, GTF2IRD2, GTF3A, GTF3C1, GTF3C3, GUCY1B1, H2AZ2, H2BC21, H2BC5, H3-5, HACE1, HAMP, HAUS3, HAVCR1, HBZ, HCN3, HCRTR1, HDAC10, HDAC6, HEATR9, HEG1, HELB, HELZ, HELZ2, HERC1, HERC4, HEY2, HGH1, HIC2, HIGD2A, HINFP, HINT1, HIPK1, HJV, HLA-DQA2, HLCS, HMBOX1, HMGB4, HMOX2, HNRNPA0, HNRNPAB, HNRNPF, HNRNPH1, HNRNPLL, HNRNPUL1, HNRNPUL2, HOMER2, HOMER3, HOOK2, HORMAD2, HOXA7, HP1BP3, HPD, HPS5, HS6ST1, HSBP1, HSD17B14, HSF2, HSPA1A, HSPA2, HSPB8, HTATSF1, HTR1A, HTT, HVCN1, HYAL1, HYKK, IARS2, IDE, IDH2, IDH3G, IDUA, IER2, IFFO1, IFI35, IFNA10, IFNA4, IFNAR1, IFNW1, IFT172, IFT38, IFT80, IFT88, IGFALS, IGFBP3, IGIP, IGSF22, IGSF23, IGSF3, IKZF5, IL17D, IL17F, IL1B, IL1RN, IL20RA, IL33R, ILDR1, ILF3, IMPDH1, ING5, INHBB, INHBE, INKA2, INPP5E, INPP5J, INS, INSIG1, INSIG2, INSYN2A, INTS5, INTS6L, INTS7, INTU, IP6K2, IPO13, IPO4, IQCE, IQCN, IQGAP2, IQSEC2, IRF2BPL, IRF3, IRF8, ISM1, ISOC2, ITGA1, ITGA3, ITGA6, ITGB7, ITGB8, ITLN1, ITM2A, ITPA, ITPK1, ITPRID2, JAG1, JARID2, JMJD1C, JMJD4, JMJD7-PLA2G4B, JMJD8, JOSD2, JUND, KANK3, KANSL1, KAT2A, KATNAL1, KATNAL2, KBTBD12, KCNF1, KCNH5, KCNH7, KCNIP1, KCNJ12, KCNK15, KCNK16, KCNS3, KCNV1, KCTD10, KDELR1, KDF1, KDM3A, KDM5D, KHDC4, KIAA0513, KIAA1143, KIAA1549, KIDINS220, KIF16B, KIF1B, KIF3A, KIF3C, KIFAP3, KIR2DL2, KIR3DL2, KLC3, KLF3, KLF6, KLF8, KLHDC7B, KLHL41, KLK11, KMT2A, KNL1, KRAS, KRCC1, KRT10, KRTAP17-1, KRTAP3-2, KYAT3, LAD1, LARGE2, LAT, LAYN, LCN12, LCOR, LDHC, LDHD, LEAP2, LECT2, LEMD3, LENG8, LEPROT, LGALS12, LGALS3BP, LGR4, LHFPL1, LHX2, LIMA1, LKAAEAR1, LMBR1, LMLN, LMOD2, LONRF1, LPCAT3, LPIN1, LRATD1, LRCH2, LRFN1, LRG1, LRP4, LRP6, LRRC17, LRRC23, LRRC27, LRRC28, LRRC37A3, LRRC37B, LRRC39, LRRC3B, LRRC46, LRRC71, LRRC8D, LRRFIP1, LRRN1, LSM12, LSM14A, LSMEM1, LTO1, LUC7L2, LUC7L3, LUM, LY6K, LYPD4, LYPLAL1, LYRM2, LYSMD2, LYST, LYZL2, LZIC, MAB21L4, MACIR, MAD2L2, MADD, MAEA, MAFG, MAGEC3, MAGED4B, MAGEL2, MALSU1, MAMDC4, MAP1S, MAP2K6, MAP3K4, MAP3K8, MAP6D1, MAPK10, MAPKAPK3, MAPT, MARCKSL1, MAT1A, MAT2B, MATCAP1, MAX, MB21D2, MBOAT2, MBTD1, MCHR2, MCM9, MDGA1, MDP1, ME1, MEF2C, METTL21A, METTL2A, METTL6, MFRP, MFSD11, MFSD12, MGAM, MIA2, MICAL1, MICU3, MIF4GD, MINDY2, MIPEP, MIS12, MISO1, MISP3, MKX, MLF1, MLF2, MLLT10, MLX, MMP14, MMP28, MNT, MOB4, MORC3, MORF4L1, MORF4L2, MORN4, MPHOSPH9, MPP3, MPV17L2, MREG, MRGBP, MRNIP, MROH2B, MRPL1, MRPL12, MRPL2, MRPL23, MRPL28, MRPL37, MRPL51, MRPL57, MRPS12, MRPS21, MRPS25, MRPS33, MRTO4, MS4A6E, MSANTD2, MSANTD4, MSH3, MSMO1, MSRA, MST1, MT1A, MT1B, MT1E, MT1G, MT1H, MTCH1, MTMR12, MTMR4, MTPN, MTURN, MUS81, MUTYH, MVB12A, MVD, MVK, MYEF2, MYL4, MYO15A, MYO1C, MYO9B, MYOM2, MYRIP, MZF1, N4BP1, N4BP2L2, N4BP3, NAA10, NAA11, NAGLU, NALF1, NANOS1, NAP1L2, NAP1L5, NAPA, NAT8, NAT9, NAXE, NBPF14, NBPF15, NCAPH, NCOA1, NCOA3, NCOA6, NDC1, NDC80, NDNF, NDRG1, NDUFV3, NEB, NEK6, NEMF, NETO2, NEU1, NFKBIL1, NGF, NHERF1, NHERF4, NHS, NIF3L1, NISCH, NIT2, NKIRAS2, NKTR, NKX3-1, NLE1, NLK, NMUR1, NOC4L, NOCT, NOG, NOL3, NOS2, NPAS4, NPC2, NPDC1, NPFF, NPFFR2, NPIPA1, NPIPB3, NPIPB5, NPIPB6, NPLOC4, NPRL2, NPTX1, NR1H2, NR2C2AP, NR2E3, NRXN1, NSFL1C, NSG1, NSUN6, NT5DC2, NTF4, NTMT1, NTN3, NTSR1, NUCB1, NUDT13, NUDT14, NUDT16, NUDT18, NUDT3, NUDT9, NUP214, NUP50, NUPR1, NUTF2, NUTM2A, NXPH3, NYX, OAT, ODF1, OFD1, OGA, OGDH, OGFOD3, OGT, OMG, OPCML, OPLAH, OPTN, OR10A5, OR11H12, OR1A1, OR1G1, OR51E1, OR51E2, OR56B1, OR5H1, OR7A17, OR7E24, OR8D1, ORAI1, ORC3, ORC6, OSBP, OSBPL6, OSBPL8, OSER1, OTP, OTUD1, OTUD3, OTUD7A, OTX1, OXCT1, OXER1, P2RY6, PA2G4, PABPC1, PABPN1, PACSIN3, PAFAH1B2, PAGR1, PAIP2, PAIP2B, PAK2, PALB2, PALM2AKAP2, PAN2, PAN3, PAOX, PAPOLG, PARM1, PARN, PARP11, PARP6, PARS2, PAWR, PAXBP1, PBLD, PBX4, PCCB, PCDH1, PCDH9, PCDHA8, PCDHB10, PCDHB3, PCDHB4, PCDHGA7, PCIF1, PCNP, PCNX4, PCOLCE2, PCSK4, PCSK6, PCYT2, PDCD4, PDCD6, PDCD6IP, PDE1A, PDE4B, PDE4C, PDE4DIP, PDHA1, PDPK1, PDPN, PDSS1, PDYN, PDZD7, PDZRN3, PEAK1, PEBP1, PEBP4, PELO, PEMT, PES1, PEX14, PEX16, PFKM, PGAP6, PGCKA1, PHAF1, PHAX, PHC1, PHETA1, PHF1, PHF3, PHF5A, PHF6, PHIP, PHKA2, PHKG2, PHYKPL, PI3, PI4K2A, PIGG, PIGO, PIGS, PIH1D1, PIK3R3, PIKFYVE, PIMREG, PIP4K2B, PIP4K2C, PITPNA, PITX2, PJA1, PJA2, PKD1L2, PKN1, PKP2, PLA2G4A, PLA2G4C, PLAAT3, PLAGL1, PLBD2, PLD5, PLD6, PLEKHA5, PLEKHH2, PLEKHM3, PLIN5, PLK3, PLLP, PLPP4, PLPPR2, PLS3, PLXDC1, PLXNB3, PM20D1, PMF1, PMM2, PMS1, PMVK, PNISR, PNKP, PNMA1, PNMA2, PNN, PNPLA2, PNPO, PODXL, PODXL2, POFUT1, POFUT2, POLG2, POLR1B, POLR1F, PON3, PORCN, POU2F1, POU2F3, PPAT, PPID, PPP1R12B, PPP1R13B, PPP1R1C, PPP1R21, PPP2R2B, PPP3CA, PPP4R3C, PPP5C, PPP6C, PPP6R1, PPWD1, PRAMEF8, PRAP1, PRDM2, PREP, PRICKLE4, PRIMPOL, PRKAB2, PRKACA, PRKACB, PRKAR2A, PRKCA, PRKCB, PRKCQ, PRKCSH, PRKD1, PRKD3, PRMT2, PRMT2IP, PRODH, PROM1, PROSER1, PRP4K, PRPF3, PRPF39, PRPF40B, PRPH2, PRPS1L1, PRR11, PRR14L, PRRC2A, PRRG3, PRRT2, PRSS33, PRSS50, PRSS54, PRSS56, PSCA, PSD4, PSMB1, PSMB5, PSMB8, PSMC1, PSMC4, PSMC6, PSMD1, PSMD10, PSMD13, PSMD3, PSME3, PSMG1, PSRC1, PSTK, PTAR1, PTBP2, PTCD1, PTGDS, PTGES2, PTGES3, PTGIR, PTPDC1, PTPRD, PTPRK, PTPRS, PTRH2, PUM1, PURB, PWP1, PWWP2A, PXK, PXN, PYCR3, PYGM, PYM1, PYROXD2, QPRT, QRSL1, QSOX1, R3HDM4, R3HDML, RAB11B, RAB11FIP2, RAB11FIP3, RAB15, RAB5B, RAB5C, RAB7A, RAB8A, RABGEF1, RABGGTA, RABL2A, RAD21, RAD51B, RAD51C, RAI14, RAI2, RALGAPA1, RALYL, RANBP2, RANBP3, RAPGEF2, RARRES2, RASL12, RASSF4, RASSF8, RAX2, RB1CC1, RBBP6, RBBP9, RBIS, RBL2, RBM14, RBM26, RBM34, RBM39, RBM48, RBM4B, RBM5, RBM6, RBMX, RBSN, RCHY1, RCOR3, RDH11, RDX, REEP3, REG1B, RELB, RELCH, RENBP, RETREG2, RFT1, RFX3, RGS11, RGS12, RGS20, RGS6, RHBDD2, RHNO1, RHOBTB3, RHOQ, RIC3, RICTOR, RILP, RING1, RIOX2, RIPOR1, RITA1, RMND5A, RNASE1, RNASEK, RNF111, RNF13, RNF138, RNF2, RNF7, ROBO3, ROBO4, ROPN1L, ROR2, RPL26, RPL3L, RPN1, RPN2, RPRM, RPS11, RPS16, RPS18, RPS27L, RPS4Y1, RPS6KA2, RPS9, RPUSD1, RRH, RRP1, RRP9, RRS1, RSF1, RSPH9, RSPO3, RTCA, RTL10, RTL6, RTL8A, RTL8C, RTN4R, RTN4RL1, RTP1, RTRAF, RTTN, RUBCN, RUNDC3B, RUNX1T1, RUSF1, RXFP1, RXYLT1, RYBP, RYR1, S100A1, S100A16, S100B, S1PR2, SAMD11, SAMD5, SAP30BP, SARS2, SAV1, SBF2, SCAF1, SCAF4, SCAMP3, SCAND1, SCARA3, SCARB1, SCG5, SCGB1A1, SCGB1D1, SCGB1D2, SCGB3A1, SCN2B, SCNM1, SCRG1, SDC4, SDHAF4, SDR39U1, SDS, SEC23A, SEC24B, SELENOI, SELENOM, SELENON, SELENOW, SEMA3D, SEMA3E, SEMA4F, SEMA6B, SENP7, SEPHS1, SEPHS2, SERPINA1, SERPINB12, SERPINB2, SERPINB5, SERPINB6, SERPINE3, SERTAD4, SERTM1, SESN1, SET, SETDB1, SETDB2, SF1, SF3B1, SFI1, SFRP1, SFRP5, SFTPD, SFXN4, SGIP1, SGK3, SGPL1, SHANK2, SHCBP1, SHE, SHISA3, SHISA6, SHKBP1, SHMT1, SHOC1, SHPK, SHPRH, SHROOM3, SIK3, SINHCAF, SIRT1, SIX3, SLC12A7, SLC13A3, SLC14A1, SLC16A11, SLC16A12, SLC16A3, SLC17A5, SLC19A1, SLC22A8, SLC24A1, SLC25A10, SLC25A13, SLC25A27, SLC25A39, SLC26A1, SLC26A11, SLC26A2, SLC26A4, SLC27A2, SLC27A4, SLC29A4, SLC2A10, SLC2A12, SLC2A8, SLC30A1, SLC30A10, SLC30A4, SLC31A1, SLC33A2, SLC34A2, SLC35A4, SLC35B4, SLC35C1, SLC35E2B, SLC35E3, SLC35E4, SLC36A4, SLC38A1, SLC38A12, SLC38A2, SLC39A1, SLC39A12, SLC39A3, SLC39A8, SLC40A1, SLC41A3, SLC43A2, SLC46A1, SLC48A1, SLC49A3, SLC4A1AP, SLC4A2, SLC52A2, SLC6A16, SLC6A20, SLC6A3, SLC7A10, SLC7A6OS, SLC9A9, SLC9C2, SLCO1B3, SLCO3A1, SLF1, SLFN5, SLIT2, SLITRK2, SLITRK5, SLITRK6, SLTM, SLU7, SLX1A, SLX4IP, SMARCA1, SMC1B, SMCHD1, SMIM3, SMN1, SMOX, SMPD2, SMPD4, SMUG1, SMYD3, SMYD4, SNAI2, SNAPC2, SNAPC4, SNORC, SNRNP200, SNRNP70, SNRPB, SNX19, SNX2, SNX29, SNX3, SOD3, SON, SORD, SORT1, SOWAHA, SP5, SPACA3, SPACA6, SPAG8, SPART, SPATA13, SPATA18, SPATA20, SPATA31C1, SPATA7, SPDYE1, SPDYE4, SPG11, SPIN2B, SPIN4, SPINK4, SPMIP4, SPOPL, SPPL2A, SPRY4, SPTBN2, SPTLC3, SQLE, SRC, SREBF2, SREK1, SREK1IP1, SRGAP2, SRM, SRP14, SRPK2, SRR, SRRM2, SRSF10, SRSF11, SSBP4, SSNA1, ST3GAL3, ST3GAL5, ST6GALNAC2, STAP2, STARD6, STAU1, STAU2, STIM1, STK11IP, STK24, STK36, STMN2, STMN3, STRIP2, STX16, STX1A, STX7, STXBP3, SUCLA2, SUCO, SUDS3, SULF2, SUPT4H1, SUPT6H, SUPT7L, SURF1, SV2A, SV2B, SVBP, SWT1, SYAP1, SYBU, SYCP2, SYDE1, SYNE1, SYNE3, SYNPO2, SYT13, SYT15, SYT17, SYTL5, TAAR5, TACC1, TAF1, TAF10, TAF1C, TAF6, TAGAP, TAMM41, TANC2, TAOK3, TARBP1, TASOR, TASOR2, TBC1D1, TBC1D3F, TBCE, TBL1XR1, TBL3, TBR1, TCAF1, TCAP, TCERG1, TCF7, TCTN3, TDRD10, TDRD12, TDRD9, TECPR1, TECPR2, TECR, TECTA, TECTB, TENM1, TENT4A, TENT5A, TERB1, TERF2IP, TESK2, TESPA1, TEX14, TFCP2, TFEB, TFF1, TFPT, THAP1, THAP7, THOC1, THRAP3, THSD1, THSD4, THSD7A, TIAM1, TIFA, TIMM10, TIMM17B, TIMM8A, TIMM8B, TIMM9, TIMP3, TIPE1, TJP2, TKFC, TLCD1, TLCD4, TLK2, TLNRD1, TM2D3, TM4SF18, TM4SF5, TM7SF2, TMBIM6, TMC6, TMCC1, TMEM102, TMEM115, TMEM116, TMEM119, TMEM120B, TMEM125, TMEM130, TMEM132A, TMEM135, TMEM147, TMEM151A, TMEM160, TMEM161A, TMEM178A, TMEM179B, TMEM191B, TMEM192, TMEM201, TMEM205, TMEM208, TMEM216, TMEM238, TMEM263, TMEM270, TMEM33, TMEM35A, TMEM39B, TMEM62, TMEM74, TMEM87A, TMEM98, TMPRSS13, TMPRSS3, TMSB4X, TMUB1, TNFAIP3, TNFAIP8, TNFRSF25, TNIK, TNK2, TNKS, TNRC6B, TNS4, TOB2, TOLLIP, TOM1, TOM1L2, TOMM40, TOP2B, TOR3A, TOR4A, TP53BP1, TP53INP1, TPGS1, TPGS2, TPK1, TRA2B, TRAF1, TRAF6, TRAFD1, TRAK1, TRAK2, TRAPPC2, TRAPPC5, TRAPPC6A, TREH, TREX1, TRIM52, TRIM60, TRIQK, TRMT2A, TRMT61A, TRMU, TRO, TRPM2, TRPM6, TRPV1, TRUB2, TSC22D2, TSC22D4, TSKU, TSPAN6, TSPOAP1, TSPYL2, TSPYL4, TSPYL5, TSR1, TTC12, TTC13, TTC14, TTC21A, TTC31, TTLL4, TTLL5, TTR, TUB, TUBA8, TUBB3, TUBGCP3, TUSC3, TUT4, TWF2, TXN2, TXNDC11, TXNRD2, UBA1, UBA2, UBAC1, UBAP1L, UBAP2, UBC, UBE2A, UBE2NL, UBE2V1, UBE3D, UBL4A, UBL4B, UBL7, UBOX5, UBQLNL, UBR2, UCKL1, UCN3, UCP2, UFL1, UGGT2, UGT3A2, UHRF2, ULK3, UNC5CL, UPK1A, UQCC1, UQCC5, URB1, USP28, USP34, USP35, USP47, USP48, USP5, UTP11, UTP14A, VAC14, VARS1, VASN, VCPKMT, VEGFA, VEPH1, VEZT, VGLL1, VGLL4, VHL, VILL, VIM, VIRMA, VOPP1, VPS29, VPS33B, VPS35, VPS35L, VWC2L, WAC, WASF1, WBP4, WDR11, WDR19, WDR24, WDR27, WDR59, WDR6, WDR70, WDR74, WFDC10A, WNK1, WSB1, WWP2, XAB2, XIRP2, XKR3, XPNPEP2, XPO1, XRCC1, XXYLT1, YAF2, YDJC, YEATS2, YIF1A, YIPF1, YIPF2, YIPF5, YJU2, YPEL1, YPEL2, YPEL4, YTHDC1, ZBED1, ZBTB22, ZBTB26, ZBTB34, ZBTB40, ZBTB46, ZBTB7A, ZC2HC1A, ZC3H10, ZC3H11A, ZC3H15, ZCCHC10, ZCCHC8, ZCCHC9, ZDHHC11, ZDHHC12, ZDHHC17, ZDHHC23, ZDHHC24, ZDHHC8, ZDHHC9, ZEB2, ZFP14, ZFR, ZFY, ZKSCAN1, ZMYM2, ZMYND15, ZNF10, ZNF12, ZNF136, ZNF16, ZNF175, ZNF177, ZNF19, ZNF195, ZNF212, ZNF224, ZNF234, ZNF236, ZNF24, ZNF248, ZNF251, ZNF257, ZNF273, ZNF276, ZNF280D, ZNF292, ZNF30, ZNF320, ZNF322, ZNF326, ZNF337, ZNF395, ZNF438, ZNF451, ZNF471, ZNF496, ZNF501, ZNF502, ZNF514, ZNF518A, ZNF518B, ZNF521, ZNF528, ZNF548, ZNF573, ZNF576, ZNF593, ZNF599, ZNF627, ZNF639, ZNF649, ZNF655, ZNF669, ZNF670, ZNF687, ZNF689, ZNF692, ZNF700, ZNF713, ZNF771, ZNF782, ZNF83, ZNF84, ZNF845, ZNF862, ZNF879, ZNRD2, ZRANB2, ZSCAN18, ZSCAN21, ZSCAN9, ZSWIM6, ZW10, ZYX

Column: mmc5.txt--C12o
Caption: Multimedia component 5
Genes (12): CHRAC1, EIF4A2, FAM156A, HNRNPH1, LUC7L3, NPIPB6, POFUT2, PTBP2, RUNX1T1, WDR27, ZDHHC11, ZDHHC24

Column: mmc2.txt--Unnamed_0
Caption: Multimedia component 2
Genes (30): BBLN, C12orf76, C4B, DIDO1, ERMAP, EXOSC4, GOLGA4, H2BC21, HNRNPH1, KLK11, LUC7L3, MITF, NKTR, NPIPB3, NPIPB5, NPIPB6, PDE4C, PLK3, PNISR, POFUT2, PTBP2, RBM5, RUNX1T1, SCGB1D1, SCGB1D2, STX16, WDR27, ZDHHC11, ZDHHC17, ZDHHC24

Column: mmc4.txt--Unnamed_0
Caption: Multimedia component 4
Genes (34): ANKRD10, BBLN, C12orf76, CHADL, CHRAC1, CRAMP1, DIDO1, EIF4A2, EXOSC4, FAM156A, H2BC21, HNRNPH1, KLK11, LUC7L3, NALF1, NKTR, NPIPA1, NPIPB3, NPIPB6, PDE4C, POFUT2, PRKAB2, PTBP2, RBM5, RUNX1T1, SCAND1, SCGB1D2, SLC25A27, SLC39A8, STX16, VAC14, ZDHHC11, ZDHHC17, ZDHHC24

Column: mmc3.txt--C12o
Caption: Multimedia component 3
Genes (13): CHRAC1, EIF4A2, FAM156A, HNRNPH1, LUC7L3, NPIPB6, POFUT2, PTBP2, RUNX1T1, SCGB1D1, WDR27, ZDHHC11, ZDHHC24
